Source: Rummagene, which extracts columns of genes from supplementary tables. Genes are given as human symbols even where the study used another organism, and not in the table's order.

Genes (50): ACAN, ADAMTS12, ADAMTS7, ADRB1, BMP2, BMP4, BMP5, BMP6, BMP7, BMPR1A, BMPR1B, BMPR2, COL27A1, COL2A1, COL9A1, COMP, CTNNB1, GDF11, GDF15, GDF2, GDF3, GDF5, GDF6, GDF7, GDF9, MATN1, MATN3, MMP13, MMP2, MMP23B, MMP24, MMP27, MMP28, SMAD1, SMAD3, SMAD5, SMAD6, SMAD7, SMAD9, SOX5, SOX6, SOX9, TGFB1, TGFB2, TGFBR1, TGFBR2, WNT5A, WNT7A, WNT7B, WNT9A
Column: fcell-14-1746313.nxml-TABLE_1-Symbol

Genes (138): ABLIM2, ACKR4, ADM2, ADORA1, ADRB1, AIFM3, ANGPTL7, ANKRD1, ANO1, ANO6, ANTXR1, AOAH, BDNF, C10orf71, CACNB4, CALCR, CALHM5, CBLN1, CCBE1, CCNO, CDH2, CDH5, CH25H, CHAC1, CHODL, CHRM2, CKMT2, CLDN4, COL19A1, COL21A1, COL4A1, COL4A2, CPA6, CRHR2, DGKB, DOK2, EDN2, EDN3, EGFL6, EGFLAM, ELN, F2RL1, F2RL2, FAM20A, FAM3D, FCN3, FGD4, FGD5, GABRR3, GAP43, GASK1B, GATA2, GCG, GCGR, GFRA4, GIMAP6, GJA4, GLIS3, GREB1, GREM2, GRIN3A, HTR2B, IFITM10, IL31RA, INHBA, INHBE, KCNB2, KCNE5, KCNJ2, KCNK15, KCNS2, KERA, KLHL34, LAMA5, LAMC3, LAMP5, LEFTY1, LSMEM1, LTK, MAP1B, MEF2B, MOG, MRC1, MSTN, MYOM3, NALCN, NAV3, NEBL, NES, NEXN, NOG, NOX3, NOXO1, NPY, NTM, NTN1, OSGIN1, OTUD7A, PAPPA2, PCSK6, PCSK9, PDE4C, PDGFB, PHGDH, PHYHIPL, POSTN, PPARGC1A, PPFIA2, PPP1R9A, PRAG1, PSPH, PTGS2, RNF208, ROBO3, ROBO4, RRAD, SCUBE3, SCX, SELE, SESN2, SLC13A4, SLC30A10, SLC4A11, SLC5A7, SLC60A1, SOX21, SPON2, STAC, STC2, STOM, TLL1, TMEM108, TMEM121B, TMEM132B, TMEM61, TNFSF4, WNT4, WSCD2
Column: DataSheet1.xlsx-DEG_RPM03-log2FC_1_Pvalue_0_05

Genes (253): ACE, ACTA2, ACTG2, ADAMTS5, ADCYAP1, ADH6, ADRB1, AHNAK2, ALX1, AMIGO3, ANTXR1, APOC3, ASL, AVP, AVPR2, B3GNT4, BCAN, BHLHE40, BMP3, BTBD8, C1QA, C1QTNF2, C1QTNF7, C1S, C8orf34, CA4, CALCR, CALN1, CARNS1, CBFA2T3, CBLN1, CCL26, CCN4, CD200, CD34, CD36, CD55, CDH2, CDH5, CERS1, CFC1, CHODL, CHRDL1, CHRDL2, CHST8, CLVS2, CNGA3, COLGALT1, CPXM2, CRIP1, CTRL, DIO2, DKK4, DLGAP3, DLX4, DMBT1, DPT, DRP2, DYNLT5, EDN2, EFHC1, EFNB2, ELFN1, ELN, ENO2, ENTPD8, EPHB1, ERO1A, EVA1C, FAM131B, FAM20A, FAM222A, FAM81A, FGF18, FGL2, FLVCR2, FMO3, FZD5, GABRD, GABRR3, GAL3ST1, GALNT3, GAS2, GDNF, GFAP, GFRA4, GIMAP6, GNG11, GOLGA7B, GPC3, GPIHBP1, GRIK3, GSG1, H1-0, HIC1, HORMAD2, HRH3, HS3ST2, HS3ST6, HSD17B1, HSPB7, IGFBP5, IL12RB1, IL18, IL22RA1, IL31RA, IL6, INHBE, IP6K3, JAK3, JAM2, KCNA10, KCNB2, KCNE5, KCNJ16, KCNJ2, KCNK15, KCNMB1, KCNS2, KCTD12, KEL, KIAA0408, KRT13, KRT24, KRTCAP3, LAMC3, LAMP5, LGI2, LMOD1, LRRC15, MAB21L4, MAFB, MAP1B, MAP1LC3C, MAP3K15, MEGF10, MEX3B, MFAP5, MMP28, MOXD1, MRC1, MSX2, MT-ATP6, MT-ATP8, MT-CYB, MYLK, MYO3A, MYO5C, MYOM3, NCAM2, NECAB1, NES, NEURL1, NEXN, NFIB, NKAIN2, NKAIN4, NOG, NOXA1, NPR3, NSG2, NUDT13, ONECUT2, OPN3, PAPSS2, PAX3, PCDH15, PCDH7, PCOLCE2, PDE4C, PDGFD, PDLIM1, PDZD7, PER3, PHLDA3, PHYHIPL, PIK3R6, PIPOX, PLPPR1, PLXNA2, PLXNA4, PON1, POSTN, PPM1H, PPP1R9A, PRDM8, PRKACA, PTGS2, RAB36, RAB38, RASSF7, REC8, RETREG1, RGS11, RHOU, RNF208, RPH3A, S1PR3, SAPCD2, SCARA5, SCNN1A, SCX, SDC4, SEMA5B, SEMA7A, SHE, SLC13A5, SLC16A7, SLC22A16, SLC30A10, SLC30A2, SLC38A3, SLC4A11, SLC60A1, SLITRK4, SNAPC1, SORCS2, SOX18, SOX21, SPATA17, SPOCK2, SPON2, STC2, STK32C, SULF1, SUSD3, SYNDIG1L, TAGLN, TBX1, TCF24, TCTA, TEKT5, TFAP2B, TGFA, TM4SF1, TMEM132D, TMEM268, TNFRSF4, TNMD, TOX2, TPD52L1, TRH, TRIM71, TRPM8, TRPV3, TSPAN15, UNC13B, VGLL2, VWA3A, WNT9A, WSCD2, XDH, YJEFN3
Column: DataSheet1.xlsx-DEG_RPM36-log2FC_1_Pvalue_0_05

Genes (898): A4GALT, ABCB5, ABCB6, ABCC6, ABHD6, ABHD8, ABI3BP, ACBD7, ACE, ACKR2, ACOT11, ACP5, ACSL5, ACSS3, ACTN2, ADAM22, ADAMDEC1, ADAMTS17, ADAMTS19, ADAMTSL3, ADAMTSL5, ADGRD2, ADGRG2, ADGRL3, ADH1C, ADHFE1, ADM2, ADORA1, ADPRHL1, ADRA1B, ADSL, AGBL1, AGRN, AGT, AGTR2, AICDA, AK5, ALLC, ALOX5AP, ALPK2, ALPL, ALX4, AMIGO3, ANGPT1, ANGPTL7, ANK1, ANKDD1A, ANKRD13B, ANKRD29, ANOS1, ANXA8L1, AOX1, AP3B2, APEH, APOA1, APOBEC2, APOD, APOLD1, AQP3, ARHGAP15, ARHGAP36, ARHGEF5, ARX, ASB2, ASIP, ASL, ATG10, ATP2A3, ATP9A, AWAT1, B3GLCT, B4GALNT3, B4GALNT4, BASP1, BATF, BAZ2A, BCAS1, BCHE, BCL11B, BDKRB1, BDNF, BEST1, BICC1, BLTP2, BMP4, BMP5, BMP7, BMP8A, BRINP2, BSG, C11orf87, C14orf180, C15orf62, C17orf67, C1QTNF12, C1QTNF2, C1QTNF8, C1S, C3, C8G, C8orf34, CA10, CA8, CACNA1I, CACNG5, CALB2, CALHM5, CALML3, CALN1, CAMK1D, CARMIL3, CASQ2, CAVIN4, CCDC28B, CCDC83, CCDC85A, CCDC9B, CCKBR, CCN3, CD14, CD200, CD3E, CD44, CD7, CD74, CD82, CD9, CDCA7L, CDH11, CDH17, CDHR2, CDIN1, CELF3, CELSR3, CENPW, CERKL, CERS4, CFAP44, CFAP69, CFAP70, CH25H, CHAC1, CHAD, CHDH, CHMP4C, CHODL, CHRD, CHRM2, CHRNA2, CHRNA4, CILP, CIMAP2, CLBA1, CLDN1, CLDN3, CLMN, CLVS2, CMTM8, CMYA5, CNGA2, CNR1, CNTNAP2, CNTNAP5, COCH, COL10A1, COL14A1, COL17A1, COL20A1, COL24A1, COL2A1, COL9A2, COLEC10, CORO2B, CORO7, CPA6, CPAMD8, CPE, CPLX2, CPNE4, CPNE7, CRABP1, CREB5, CRHBP, CRNN, CROCC, CSRP3, CST3, CTAGE1, CTBP1, CTLA4, CTNND2, CUBN, CXCL12, CXCL14, CXCR4, CXXC5, CYGB, CYP17A1, CYP27A1, CYP3A4, CYP4A22, CYP7B1, CYRIA, DBX2, DCLK2, DCTN6, DCX, DDX3X, DDX4, DEPTOR, DHCR24, DHX34, DKK3, DMRT2, DNAH10, DNER, DOK2, DOK5, DPEP2, DRD4, DSCC1, DSP, DUSP21, EBF2, ECE2, ECH1, EDN3, EDNRA, EDNRB, EFCAB6, EFHC1, EGFL6, EGR1, EHF, EIF5B, ELAVL4, ELF3, EMB, EMX2, ENPEP, ENPP2, ENPP3, ERAP1, ESM1, EVPL, F10, F12, F2RL2, FA2H, FABP7, FAM107A, FAM180A, FAM20C, FAM237A, FAM3D, FAT3, FAXDC2, FBLN1, FBLN2, FBLN5, FBN2, FBN3, FBXO32, FCN3, FGD4, FGF1, FGF10, FGF12, FGF13, FGF18, FGF2, FGF22, FGF7, FGF9, FGFBP1, FGFBP2, FHL1, FHL2, FIBIN, FKBP1B, FLT1, FNDC1, FNDC5, FOXC2, FOXD1, FOXD2, FOXE1, FOXF1, FOXI3, FOXJ1, FOXL1, FOXL2, FOXQ1, FREM2, FRMD3, FSHR, FST, FSTL4, FSTL5, FTH1, FUT7, FZD4, GAA, GABRA5, GABRG3, GALNT14, GAP43, GAS1, GAS2, GASK1A, GC, GDF10, GDF6, GDPD5, GEM, GFRA2, GGT5, GHSR, GIPC3, GJA5, GJD2, GK2, GLDN, GLIPR2, GLT8D2, GLTP, GM2A, GMNC, GNG11, GNGT2, GP1BB, GPC6, GPIHBP1, GPM6B, GPR137B, GPR143, GPR158, GPR37L1, GPR55, GPR62, GPX4, GRAMD4, GRB7, GRIA3, GRID1, GRM7, GRPR, GRTP1, GSC, GSTA2, H2AJ, H2BC17, H3C1, H3C10, H3C13, H4C15, H4C2, H4C4, H4C9, HAND1, HARS1, HAS2, HAUS3, HCN2, HELZ2, HHIPL1, HIVEP3, HMCN1, HMGCLL1, HOXA1, HOXA2, HOXA4, HOXB2, HOXC10, HPGDS, HPS1, HPSE, HRG, HSD3B1, HSF2BP, HTR1B, HTR2A, HTR2C, HTR7, HTRA1, ICOSLG, IDNK, IFI27L2, IGSF10, IGSF9B, IHH, IKBKE, IL17RD, IL17RE, IL17REL, IL31RA, IL33R, ILDR2, INHBE, INSYN2A, IQGAP2, IRF6, ITGA4, ITGA9, ITGB8, ITGBL1, ITIH5, IYD, JAG2, JCAD, KCNA10, KCNA2, KCNA3, KCNAB1, KCNE4, KCNF1, KCNG2, KCNG3, KCNJ15, KCNJ16, KCNJ2, KCNMB4, KCNQ4, KCTD12, KDR, KERA, KHDRBS2, KHDRBS3, KIAA1549L, KIF26A, KITLG, KL, KLB, KLHL31, KRT14, KRT17, KRT18, KRT23, KRT5, KRT6A, KRT71, KRT8, KRT80, LAD1, LAMA3, LAMB1, LAMC3, LAMP3, LCN15, LCP1, LCT, LDB2, LDB3, LGI2, LHFPL1, LHX6, LIME1, LIN9, LINGO1, LMBR1L, LMO1, LMOD3, LONRF3, LOXL4, LPXN, LRP1, LRP4, LRRC1, LRRC17, LRRC20, LRRC31, LRRC3B, LRRC4C, LRRC56, LRRK2, LRRTM2, LTBP1, LUM, LUZP2, LY86, LY96, LYN, MAL2, MAOA, MAP2, MAP3K12, MAP3K7CL, MAP3K8, MAPK11, MAPK13, MASP1, MATK, MATN1, MCTP2, MCUB, MDGA1, MDGA2, MEF2B, MEGF10, MEGF11, MEGF6, MEI1, MEOX1, MEOX2, MET, MFAP3L, MFSD6, MGLL, MKX, MMEL1, MMP2, MMP9, MND1, MPP7, MPPED1, MPV17, MSTN, MT-CYB, MT-ND5, MT3, MTPN, MTSS1, MUSTN1, MXD3, MXRA5, MXRA7, MYBPC1, MYBPC3, MYL1, MYL10, MYLIP, MYO16, MYO18A, MYO1H, MYOCD, MYOT, MYOZ2, NALF2, NANOS1, NAPEPLD, NBEAL2, NCF4, NDNF, NEB, NEBL, NECAB1, NEGR1, NELL1, NELL2, NEXMIF, NFATC2, NFKB2, NGFR, NHEJ1, NIBAN1, NICOL1, NKAIN4, NKX3-2, NLGN4Y, NMRAL1, NPAS2, NPNT, NR4A3, NRG3, NRGN, NRN1, NRP1, NRXN1, NT5DC3, NTM, NTN1, NTNG1, NTRK2, NTSR1, NWD2, OASL, OGN, OLFM3, OLFML1, OPA3, ORM1, OSBPL3, P4HA2, P4HA3, PAK1, PAK6, PAMR1, PANX3, PAPPA2, PARVB, PAX2, PCDH10, PCDH12, PCDH18, PCDH20, PCK1, PCOLCE2, PCSK6, PCSK9, PDE10A, PDE11A, PDE1A, PDE1C, PDE4DIP, PDE5A, PDE9A, PDGFRA, PDLIM3, PEAK3, PEMT, PFKM, PHACTR2, PHACTR3, PHGDH, PIP5K1B, PIPOX, PITX2, PKD2L2, PKDREJ, PKIB, PKN3, PLBD1, PLCG1, PLCL1, PLD5, PLEKHA7, PLEKHH1, PLPP4, PLXDC2, PNKD, PNMT, PNOC, PODXL, POPDC1, POPDC3, POSTN, PPA1, PPARGC1B, PPDPFL, PPP1R1C, PRDM1, PRDM5, PRIMA1, PRKCD, PRKCE, PROM1, PRR18, PRRG1, PRUNE2, PSD2, PTCH2, PTCHD1, PTGFR, PTHLH, PTN, PTPRB, PTPRE, PTPRJ, PTPRZ1, PTRH2, PTTG1IP, PVALB, PYROXD2, RAB20, RAB25, RAB26, RAB2B, RAB36, RAB3B, RAD51AP2, RAMP2, RAPGEF5, RASD1, RASD2, RASEF, RASGEF1A, RASGEF1B, RASGRF2, RASSF2, RBFOX1, RBM44, RBM47, RBP3, RCAN1, RDH16, REN, RGS1, RGS20, RGS5, RGS7BP, RGS9BP, RHOBTB1, RHOH, RHOU, RIMBP2, RIPK3, RIPK4, RNF182, ROBO1, ROBO3, ROPN1L, ROR1, RPH3A, RPRM, RRAD, RSAD2, RSPO1, RSPO2, RSPO4, RTN1, RXRG, S100A12, S100A14, S100A16, SAMD10, SARS1, SAXO1, SBNO2, SCTR, SCX, SDF2, SEBOX, SEC14L2, SEC16B, SEMA3C, SEMA7A, SERINC2, SERPINI1, SERTM1, SESN2, SEZ6L, SFN, SFRP2, SFRP4, SGCD, SGSH, SH3GL2, SH3TC1, SHANK2, SHISAL1, SHOX2, SIDT1, SIL1, SIM2, SLC12A2, SLC12A5, SLC13A4, SLC15A2, SLC16A12, SLC16A14, SLC16A5, SLC1A2, SLC22A16, SLC25A48, SLC35B2, SLC35D3, SLC35F1, SLC35F3, SLC35F4, SLC38A11, SLC43A3, SLC52A3, SLC6A13, SLC6A14, SLC6A17, SLC6A2, SLC7A5, SLC8A3, SLIT2, SLN, SMPD3, SMYD1, SNAP91, SNCA, SNCAIP, SNORC, SNRK, SNTG1, SNX22, SNX3, SORT1, SOSTDC1, SPATA22, SPATA46, SPOCK1, SPON2, SPRY1, SPRY2, SRCIN1, ST6GAL2, STAC, STC1, STEAP3, STK17A, SULT1B1, SULT6B1, SVIL, SWAP70, SYNDIG1, SYNDIG1L, SYNPO2L, SYP, SYPL1, SYT7, TAC1, TACC2, TAF1C, TBX18, TBX20, TCEA3, TCF24, TCIRG1, TDRD5, TDRP, TESK2, TFPI2, TGFB1, TGM2, THBS2, THBS4, THEM4, THSD1, THSD7B, TIMCC, TIPE3, TJP3, TLR3, TMEFF1, TMEFF2, TMEM108, TMEM132B, TMEM132D, TMEM161A, TMEM163, TMEM182, TMEM200A, TMEM233, TMEM26, TMEM35A, TMEM61, TMEM74, TMOD1, TMOD4, TNFRSF11B, TNFRSF14, TNFRSF19, TNFSF11, TNFSF15, TNMD, TNNC1, TNNI2, TNS2, TNXB, TOX, TPP1, TRIM29, TRIM58, TRIM66, TRPV4, TSC22D4, TSHZ1, TTN, TUBA3E, UBXN2B, UGT8, UNC45B, UPK1B, UPK3BL1, USP2, USP43, VDR, VGLL2, VIPR2, VIT, VPS9D1, VSNL1, VSTM2B, VSTM2L, VWC2, WEE1, WFDC1, WNT11, WNT4, WSCD2, XYLT1, ZBTB32, ZBTB7B, ZC2HC1A, ZEB2, ZFPM2, ZIC1, ZKSCAN7, ZNF142, ZNF385A, ZNF385D, ZNF609, ZNF804A, ZNF853
Column: DataSheet1.xlsx-DEG_RPM06-log2FC_1_Pvalue_0_05

Genes (538): A4GALT, ABCB6, ABHD6, ABI3BP, ACBD7, ACE, ACOT11, ACP5, ACSS3, ACTN2, ADAM22, ADAMDEC1, ADAMTS17, ADAMTS19, ADAMTSL3, ADAMTSL5, ADGRG2, ADGRL3, ADH1C, ADM2, ADSL, AGRN, AGT, AGTR2, ALX4, ANGPT1, ANGPTL7, ANKRD13B, ANKRD29, ANOS1, ANXA8L1, AP3B2, APEH, APOA1, APOBEC2, APOD, AQP3, ARHGEF5, ASIP, ASL, ATG10, ATP2A3, ATP9A, B3GLCT, B4GALNT3, BASP1, BAZ2A, BCAS1, BCL11B, BLTP2, BMP4, BMP5, BMP7, BMP8A, BRINP2, BSG, C11orf87, C17orf67, C1QTNF12, C1QTNF2, C1QTNF8, C3, C8G, CA8, CACNG5, CALHM5, CALML3, CALN1, CAMK1D, CASQ2, CAVIN4, CCDC28B, CCDC85A, CCDC9B, CCN3, CD200, CD44, CD7, CD74, CD82, CD9, CDH11, CDH17, CELSR3, CENPW, CERS4, CFAP44, CHAC1, CHAD, CHDH, CHMP4C, CHODL, CHRM2, CHRNA4, CLDN1, CLDN3, CMYA5, CNR1, CNTNAP2, CNTNAP5, COCH, COL10A1, COL14A1, COL20A1, COL9A2, CORO7, CPA6, CPAMD8, CPE, CPLX2, CPNE4, CPNE7, CRABP1, CREB5, CRNN, CST3, CTBP1, CUBN, CXCL12, CXCL14, CXXC5, CYP27A1, CYP4A22, CYP7B1, CYRIA, DBX2, DCLK2, DCTN6, DDX3X, DEPTOR, DHCR24, DHX34, DKK3, DNAH10, DNER, DSCC1, DSP, DUSP21, EBF2, ECE2, ECH1, EDNRA, EFCAB6, EGR1, EIF5B, EMB, ENPP2, ERAP1, FAM180A, FAM20C, FAM3D, FAT3, FBLN1, FBLN2, FBLN5, FBN2, FBN3, FBXO32, FCN3, FGF10, FGF13, FGF2, FGF7, FHL1, FIBIN, FNDC1, FNDC5, FOXC2, FOXD2, FOXF1, FOXL1, FOXQ1, FRMD3, FST, FTH1, FZD4, GAA, GABRA5, GABRG3, GAP43, GAS1, GAS2, GASK1A, GC, GDPD5, GEM, GFRA2, GGT5, GHSR, GLIPR2, GLT8D2, GLTP, GM2A, GP1BB, GPC6, GPM6B, GPR143, GPR158, GPR62, GPX4, GRAMD4, GRID1, GRM7, GRTP1, GSC, GSTA2, H2AJ, H2BC17, H4C15, H4C2, H4C4, H4C9, HARS1, HAS2, HCN2, HHIPL1, HIVEP3, HMGCLL1, HPGDS, HPS1, HSD3B1, HSF2BP, HTR7, HTRA1, ICOSLG, IDNK, IGSF10, IL17RD, ILDR2, INSYN2A, IQGAP2, ITGA4, ITGA9, ITGB8, ITGBL1, IYD, JAG2, JCAD, KCNA2, KCNA3, KCNG2, KCNJ15, KCNJ16, KCNJ2, KCNMB4, KCNQ4, KERA, KHDRBS2, KIAA1549L, KRT17, KRT5, KRT8, LAMA3, LAMB1, LCT, LDB2, LHFPL1, LIN9, LMBR1L, LONRF3, LPXN, LRP1, LRRC17, LRRC20, LRRC3B, LRRK2, LRRTM2, LUM, LYN, MAL2, MAOA, MAP2, MAP3K12, MASP1, MATN1, MCTP2, MDGA1, MDGA2, MEF2B, MEGF10, MEGF6, MEI1, MEOX2, MFAP3L, MFSD6, MKX, MMEL1, MMP2, MND1, MPP7, MPPED1, MPV17, MTPN, MTSS1, MUSTN1, MXD3, MXRA5, MXRA7, MYBPC1, MYL10, MYLIP, MYO16, MYO18A, MYOT, MYOZ2, NANOS1, NAPEPLD, NBEAL2, NDNF, NEB, NECAB1, NEGR1, NELL1, NELL2, NFATC2, NFKB2, NHEJ1, NIBAN1, NICOL1, NKAIN4, NKX3-2, NMRAL1, NPAS2, NPNT, NR4A3, NRGN, NRN1, NRP1, NRXN1, NT5DC3, NTN1, NTRK2, NWD2, OGN, OPA3, ORM1, OSBPL3, P4HA2, P4HA3, PAK1, PANX3, PAPPA2, PARVB, PCDH10, PCDH18, PCSK6, PDE10A, PDE4DIP, PDE9A, PDGFRA, PDLIM3, PEMT, PFKM, PHACTR2, PHACTR3, PHGDH, PIP5K1B, PITX2, PLBD1, PLCG1, PLCL1, PLD5, PLPP4, PLXDC2, PNKD, PNOC, PODXL, POPDC1, POPDC3, POSTN, PPA1, PPARGC1B, PPDPFL, PRDM5, PRIMA1, PRKCD, PRKCE, PROM1, PRR18, PRRG1, PRUNE2, PSD2, PTCH2, PTCHD1, PTHLH, PTN, PTPRJ, PTRH2, PTTG1IP, PVALB, PYROXD2, RAB20, RAB26, RAB3B, RAMP2, RAPGEF5, RASSF2, RBM44, RCAN1, RDH16, RGS1, RHOBTB1, RHOU, RIMBP2, ROBO1, ROR1, RPH3A, RPRM, RRAD, RSPO2, RSPO4, RTN1, S100A14, S100A16, SARS1, SBNO2, SCTR, SCX, SDF2, SEBOX, SEC14L2, SEMA3C, SERINC2, SERPINI1, SESN2, SEZ6L, SFRP2, SFRP4, SGCD, SGSH, SIDT1, SIL1, SIM2, SLC12A2, SLC12A5, SLC13A4, SLC16A12, SLC16A5, SLC1A2, SLC22A16, SLC25A48, SLC35B2, SLC35F1, SLC35F3, SLC43A3, SLC52A3, SLC6A13, SLC6A14, SLC6A17, SLC6A2, SLC8A3, SNAP91, SNCAIP, SNORC, SNRK, SNX22, SNX3, SORT1, SOSTDC1, SPOCK1, SPON2, SPRY1, SPRY2, ST6GAL2, STAC, STC1, STK17A, SULT1B1, SVIL, SWAP70, SYNDIG1, SYP, SYPL1, SYT7, TACC2, TAF1C, TBX18, TCEA3, TCIRG1, TDRP, TESK2, TFPI2, TGFB1, TGM2, THBS2, THEM4, THSD7B, TIMCC, TIPE3, TJP3, TMEFF1, TMEFF2, TMEM108, TMEM161A, TMEM163, TMEM200A, TMEM26, TMEM35A, TMEM61, TMOD1, TNFRSF11B, TNFRSF14, TNFRSF19, TNFSF15, TNNC1, TNS2, TOX, TPP1, TRIM29, TRIM58, TRIM66, TSC22D4, TSHZ1, TTN, UBXN2B, UPK1B, USP2, USP43, VDR, VGLL2, VIPR2, VIT, VPS9D1, VSTM2L, WEE1, WFDC1, WNT11, WNT4, WSCD2, XYLT1, ZBTB32, ZC2HC1A, ZFPM2, ZKSCAN7, ZNF142, ZNF385D, ZNF609, ZNF853
Column: DataSheet1.xlsx-DEG_RPM06-log2FC_1_adjPvalue_0_05

Genes (239): ACAN, ADAMTS12, ADAMTS7, ADARB1, ADIPOR1, ADIPOR2, ADRB1, ANXA6, ARID2, ARID5A, ATF2, AXIN2, BBS12, BBS2, BMERB1, BMP2, BMP2K, BMP4, BMP5, BMP6, BMP7, BMP8A, BMPR1A, BMPR1B, BMPR2, CDH2, CDH20, CDH22, CDH23, CDH7, CEP43, CFH, CHADL, CHRDL2, CHSY1, COL10A1, COL1A1, COL1A2, COL27A1, COL2A1, COL3A1, COL9A1, COMP, CREB3L2, CSGALNACT1, CTNNB1, CTSK, CYTL1, DDRGK1, DICER1, DLX2, DYNLRB1, EDN1, EFEMP1, EIF2AK3, ELAPOR1, ELAPOR2, EP300, EPYC, EXT1, FGF18, FGF2, FGF22, FGF9, FGFR1, FGFR1OP2, FGFR3, FRZB, GDF11, GDF15, GDF2, GDF3, GDF5, GDF6, GDF7, GDF9, GLG1, GLI2, GLI3, GNAS, GOSR1, GOSR2, GRB10, GRB14, GREM1, GRID2, HAND2, HAPLN1, HAS2, HAS3, HIF1A, HIF1AN, HMGA2, HOXA11, HOXA3, HOXA5, HOXD11, HOXD3, HSPG2, HYAL1, HYAL2, ID2, IDUA, IFT80, IHH, IL12RB1, IMMP2L, ITGB8, JARID2, KAT2A, KPTN, LNPK, LOXL2, LRP6, MAF, MAF1, MAFA, MAFB, MAFF, MAFG, MAFK, MAPK14, MATN1, MATN3, MBOAT2, MDK, MEF2C, MEF2D, MGP, MIA3, MID2, MKKS, MKX, MMP13, MMP2, MMP23B, MMP24, MMP27, MMP28, MSRB1, MSX1, MSX2, MUSTN1, MYCN, NCAM1, NFAT5, NFATC1, NFATC2, NFATC3, NFIB, NID2, NKX3-2, NOVA1, NPPC, NPTN, NSMAF, OPTN, OSR1, OSR2, PAX7, PBXIP1, PCDH7, PCID2, PITX1, PKD1, POC1A, POR, PRKCA, PRKG2, PRRX1, PRRX2, PTH2R, PTHLH, PTN, PTPN11, RARA, RARB, RB1, RB1CC1, RFLNA, RFLNB, ROR2, RSPO2, RUNX1, RUNX1T1, RUNX2, RUNX3, SATB2, SCARB1, SCUBE2, SCX, SERPINH1, SFRP2, SHOX2, SIK3, SIX2, SLC39A8, SMAD1, SMAD3, SMAD5, SMAD6, SMAD7, SMAD9, SMPD3, SNAI1, SNAI2, SNX19, SOX5, SOX6, SOX9, SRF, SRFBP1, STC1, SULF1, SULF2, TAPT1, TERB1, TGFB1, TGFB2, TGFBR1, TGFBR2, THBS1, THRA, THRAP3, THRB, TOPORS, TRIP11, TRPS1, TRPV4, URB1, WNT5A, WNT7A, WNT7B, WNT9A, ZBTB32, ZBTB7A, ZCRB1, ZEB1, ZMPSTE24
Column: DataSheet1.xlsx-Chondrogenic_gene_express-Unnamed_0; DataSheet1.xlsx-Chondrogenic_log2FC-Symbol

Paper: PMC12868230
